Source: Rummagene, which extracts columns of genes from supplementary tables. Genes are given as human symbols even where the study used another organism, and not in the table's order.

Genes (9): DIO2 PPARGC1A S100A9 CIDEA GAMT SLC6A8 CKMT2 MRC1 GATM
Column: mmc1.pdf-1-NRIP1

Paper: PMC10830855
